Paper: PMC4357547
Gene lists read by software from the paper's tables and supplementary files (Rummagene). Names were converted to human gene symbols, whatever the organism studied; row order is not kept.

Column: v1.xml-Table_3-Gene_symbol
Genes (32): ADAMTS8, ASPN, BGN, C1QTNF3, CADPS, CCN5, COL7A1, CYP26B1, ENTPD1, EPHA3, EPHB2, FBLN1, HLA-DMA, HLA-DMB, IGFBP2, IL13RA2, ITGA4, LHFPL2, MASP1, MMP12, MMP16, OSR2, PTPRO, QPCT, SEMA3A, SP5, THSD4, THY1, TMEM150C, TWIST1, VCAN, WNT2
